Paper: PMC10510215
Source: Rummagene, which extracts columns of genes from supplementary tables. Genes are given as human symbols even where the study used another organism, and not in the table's order.

Column: 13071_2023_5922_MOESM1_ESM.xlsx-Sheet1-gene
Caption: verification by quantitative real-time PCR (qPCR). The PCR primers are listed in Additional file **1**  Additional file 1: Table S1. The primers used in the qPCR experiment
Genes (11): CXCL8, DUSP6, FHL2, GAPDH, HPGD, IFIH1, MMP1, MMP7, MMP9, NOS2, SENP6

Column: 13071_2023_5922_MOESM2_ESM.xlsx-associated_targets-tea_polyphenols_associated_protein_targets_preferredName; 13071_2023_5922_MOESM2_ESM.xlsx-associated_targets-preferredName
Caption: were used as the key substances to search the databases, and 506, 87 and **2**  Additional file 2: Table S2. The green tea polyphenol-associated targets obtained from the HERB, TCMSP and PharmMapper databases are shown in sheet 1, and predicted herbs targeting MMP1, MMP7, NOS2 and EPHA2 from the HERB database are shown in sheet 2
Genes (743): ABCA1, ABCB10, ABCB11, ABCC1, ABCG1, ABCG2, ACAA2, ACACA, ACAN, ACE, ACLY, ACP3, ACR, ACTA1, ACTR3B, ADAMTS15, ADAMTS5, ADH5, ADI1, ADK, AFF1, AGL, AGT, AIMP1, AK2, AKAP13, AKT1, AKTIP, ALB, ALDH18A1, ALDOB, AMY2A, ANAPC10, ANXA1, AP1G1, APAF1, APOA1, APOB, APP, AQP1, AQP3, AR, ARHGAP11A, ARHGAP35, ARHGAP5, ARHGEF12, ARL2BP, ART4, ASPSCR1, ATM, ATP2A2, ATP2B4, ATP6V1H, ATXN7L1, AXIN1, BACE1, BCAT1, BCL2, BCL2L1, BCR, BDH2, BID, BIRC2, BIRC5, BLTP1, BLVRA, BMI1, BPGM, BRCA1, BRCC3, BRD7, BSG, BTG1, C1S, C2, C4BPA, C8A, CA2, CAD, CALML3, CALML4, CAPN2, CAPN9, CAPS2, CASP3, CASP7, CASP8, CASP9, CASQ2, CAT, CAV1, CBLB, CBR1, CBR4, CCDC167, CCN1, CCN2, CCNA1, CCNA2, CCND1, CCNE1, CCNF, CCNG1, CCNG2, CD2, CD3E, CD4, CD81, CDC14B, CDC42, CDH1, CDH11, CDH13, CDH2, CDK1, CDK2, CDK6, CDKN1B, CEBPA, CEBPG, CEL, CELA1, CELA2A, CEP15, CETP, CFD, CFI, CHAC2, CHAT, CHCHD1, CHD7, CITED2, CLIC4, CLK1, CLK2, CLK3, CLK4, CLNS1A, CNOT4, COG2, COL15A1, COL18A1, COL1A1, COL4A1, COLQ, COMT, COQ6, CORIN, COX17, COX4I1, CPB2, CPE, CPSF6, CRADD, CREB1, CRHR1, CSDE1, CSF2RB, CSNK1G1, CSPG4, CTNNB1, CTRC, CTSG, CYBA, CYBB, CYCS, CYGB, CYP19A1, CYP1A1, CYP7A1, DAPK1, DBNL, DCAKD, DECR1, DECR2, DEK, DES, DGKD, DGKH, DHFR, DHRS12, DHRS13, DHRS7B, DHRS7C, DHRSX, DICER1, DIMT1, DKK3, DLC1, DLD, DNAJB9, DNAJC19, DNMT1, DNMT3A, DNMT3B, DPEP1, DPP4, DTYMK, DUOX2, DUSP4, DYNLT1, DYRK1A, E2F1, ECHDC2, EDC3, EDN1, EDNRA, EEF1A1, EFNB2, EGF, EGFR, EGR1, EIF2B1, EIF2S1, EIF4E, EIF6, ENO2, ENOX2, EPG5, EPHA2, EPHB2, ERBB2, ESR1, ESR2, ETFRF1, ETS1, EXOC6, EZR, F10, F11, F2, F7, F9, FAH, FAM162A, FASN, FAT1, FAT4, FBN1, FBN2, FBP1, FDX1, FGF1, FGF10, FGF2, FGFR1, FH, FILIP1L, FLNB, FLOT2, FLT1, FLT3, FNIP1, FOS, FOSL2, FOXO1, FRY, FSHR, FTH1, FTL, FYN, GAD1, GALM, GAN, GATB, GCLC, GGH, GIN1, GJA4, GLI3, GLIS3, GLS, GLYCTK, GMPR, GNPNAT1, GOT1, GOT2, GPI, GPR158, GPX1, GPX3, GRB14, GRIA2, GRIN1, GRK6, GSK3B, GSS, GSTA3, GSTA4, GULP1, GYG1, GZMA, GZMK, GZMM, H6PD, HABP2, HAS2, HAUS1, HDAC8, HDHD3, HERC1, HERPUD1, HEXA, HGF, HGFAC, HIBCH, HIF1A, HIVEP1, HIVEP2, HK2, HMG20A, HMG20B, HMGB1, HMGB2, HMGB3, HMGCR, HMGCS2, HMOX1, HOPX, HOXB13, HOXD3, HPGD, HPGDS, HSD11B1, HSD11B1L, HSD17B1, HSD17B11, HSDL2, HSPA5, HSPB1, HSPB3, HSPB7, HSPD1, HTATIP2, HTT, IAPP, IARS1, ID1, ID2, IDH2, IFIH1, IGBP1, IGF1, IGF1R, IGF2, IKBKB, IL10, IL10RB, IL13, IL15, IL1B, IL2, IL2RA, IL4, IL6, IMPDH2, INHBA, INS, INSR, IQGAP1, IRF2, IRF4, IRF7, IRS2, ITGA2B, ITGAV, ITGB3BP, ITPR2, IVD, JAG1, JAK3, JUN, KCNH2, KDR, KIF11, KL, KLK7, KMO, KMT2C, LAMP1, LCAT, LGALS2, LIF, LIFR, LIG3, LPP, LRR1, LRRFIP1, LSM6, LSS, LXN, LYN, MACF1, MAP2K1, MAP3K1, MAP3K3, MAP3K7, MAP4K3, MAPK1, MAPK14, MAPK8, MASP1, MASP2, MAT1A, MBD5, MC1R, MCTS1, MDH2, MDM2, ME1, MECR, MED7, MESD, MET, METAP1D, MGMT, MGST2, MID1, MIF, MLF2, MLH1, MMP1, MMP10, MMP13, MMP14, MMP2, MMP7, MMP9, MST1, MT-CYB, MT4, MTAP, MTRR, MVP, MYC, MYNN, NAE1, NCBP1, NCF1, NCOA1, NCOA2, NDOR1, NDUFV1, NEDD9, NF1, NFE2L1, NFE2L2, NFIA, NFKBIA, NMRK1, NMT1, NOS1, NOS2, NOS3, NPL, NPM1, NQO1, NR0B2, NR1H4, NR1I3, NR3C1, NR3C2, NRG1, NSMCE2, NUB1, NUP214, NUP37, ODC1, OGA, OVCH2, P4HB, PARP1, PCDH18, PCNA, PDCD10, PDCD5, PDGFB, PDK1, PDLIM5, PEAK1, PECR, PGD, PGR, PIGA, PIM1, PINLYP, PLA2G4A, PLAT, PLAU, PLCH2, PLD1, PLG, PMM1, PMP2, PMVK, POLB, POLE2, POMC, POR, POT1, PPARG, PPAT, PPP1R8, PPP2R3A, PPT1, PRDX1, PRDX6, PRICKLE2, PRIM2, PRKCA, PRKCQ, PROC, PROZ, PRPS1, PRSS12, PRSS3, PRSS55, PRSS57, PSME3, PTGER4, PTGES, PTGS1, PTGS2, PTPA, PTPN4, PYGL, QTRT2, RAB11B, RAB6A, RAB7A, RAB9B, RABAC1, RABEPK, RAC1, RAD23A, RAD51, RARA, RARB, RARS1, RB1, RBBP4, RBKS, RBM22, RBP3, RBP4, RBX1, RDH10, RDH12, RDH14, RDH8, RECK, RGL1, RGS18, RGS6, RHOBTB1, RHOD, RIDA, RNF213, RNF24, RNF8, RORB, RPA3, RPL17, RPL3, RPL37A, RPL5, RPL6, RPS3A, RPS6KA1, RPS6KB1, RPS8, RPSA, RPTOR, RUVBL1, RXRA, RXRG, S100B, SAMD9L, SARNP, SATB2, SCP2, SDHA, SDR16C5, SEC13, SEC23B, SELE, SELENOT, SERBP1, SERPINB5, SH3PXD2B, SIDT2, SIN3B, SIPA1L1, SIRT1, SIRT3, SLC11A1, SLC20A1, SLC2A1, SLC30A1, SLC39A14, SLC5A1, SLC5A10, SLC5A11, SLC5A3, SLC5A9, SLCO1B1, SLX9, SMAD3, SMG7, SMPD1, SNCA, SNF8, SNU13, SOCS1, SOCS3, SOD1, SOD3, SOX5, SP1, SPC25, SPCS3, SPI1, SPON1, SPR, SQLE, SRD5A2, SREBF1, SREBF2, SRGAP1, SRM, SRP19, SRP54, SSRP1, SSU72, ST14, STARD5, STAT1, STAT3, STAT6, SUMF2, SYNCRIP, SYNE2, TAF13, TAF9, TAGLN, TALDO1, TANC2, TANK, TARS1, TBK1, TCF3, TCF7, TDP1, TERT, TFAM, TIMM44, TIMP2, TK1, TLN1, TLR4, TMBIM1, TMEM60, TMPRSS11D, TMPRSS11E, TMPRSS12, TMPRSS13, TMPRSS15, TMPRSS2, TMPRSS3, TMPRSS4, TMPRSS5, TMPRSS6, TMPRSS7, TMPRSS9, TNFRSF10B, TNFRSF1A, TNFSF10, TNFSF11, TNK2, TNNC2, TOP1, TOP1MT, TOP2A, TOP2B, TOP3A, TOP3B, TOX, TOX2, TOX3, TPI1, TPK1, TRANK1, TRERF1, TRMU, TRPA1, TSHR, TSPAN6, TTR, TUB, TULP4, TXN, TXNL1, TYRO3, TYRP1, TYW1, UBE2I, UBTF, UCK2, UEVLD, UGDH, UPRT, UQCRC1, USP14, USP5, UTRN, VAV3, VCP, VDR, VEGFA, VIL1, VIM, VPS4B, WDFY3, WDR1, WIF1, WNT5A, XCL1, XCR1, XDH, XIAP, XPOT, XRN2, YAE1, YARS1, YOD1, ZBTB43, ZEB2, ZFAND6, ZNF462, ZNF593, ZNF804A, ZNHIT6, ZRANB2
